Paper: PMC8258453
Gene lists read by software from the paper's tables and supplementary files (Rummagene). Names were converted to human gene symbols, whatever the organism studied; row order is not kept.

Column: Table_1.xlsx-SupTable1_PTSD_candidate_genes-Supplementary_Table_1_A_list_of_all_PTSD_Candidate_genes_tested_in_the_MZ_twins; Table_3.xlsx-SupTab3_PTSDcandidates_in_mig-Supplementary_Table_3_A_list_of_all_PTSD_Candidate_genes_associated_with_migraine_in_the_MZ_migraine_twins
Caption: would be expected by chance (enrichment p-value = 0.0098). Full results are shown in **Supplementary Table 1**  A list of all PTSD Candidate genes tested in the MZ twins  Click here for additional data file
Genes (53): ADCYAP1 ADCYAP1R1 ADRB2 AIM2 ANK3 ANKRD55 CNR1 COMT CRHR1 CRHR2 DBH DICER1 DOCK2 DRD2 EXD3 FBXL17 GABRA2 HTR3A IL12B IMMP2L MAD1L1 MAN2C1 MAOA MAOB NLGN1 NOS1AP NPY NR3C2 OPCML OPRL1 OXTR PCDHA1 PLEKHM1 PRR11 PRTFDC1 REX1BD RGS2 RORA SKA2 SLC18A2 SLC2A1 SLC6A3 SLC6A4 SPACA1 SRD5A2 STMN1 TCF4 TPH1 TPH2 TRAIP TSNARE1 WWC1 ZNF626

Column: fnins-15-678350.nxml--Gene_symbol
Caption: testing including ADCYAP1, AIM2, CRHR1, DBH, DOCK2, FKBP5, HTR3A, OXTR, RORA, WWC1, and TSNAIRE1 (**Table 4**)  PTSD Candidate genes also associated with migraine in MZ twins with at least one Bonferroni significant CpG siteADCYAP1AIM2CRHR1DBHDOCK2FKBP5HTR3AOXTRRORAWWC1TSNARE1
Genes (11): ADCYAP1 AIM2 CRHR1 DBH DOCK2 FKBP5 HTR3A OXTR RORA TSNARE1 WWC1

Column: fnins-15-678350.nxml--Gene_symbol_closest_gene
Genes (6): ADNP2 CSF1 HTT IL37 SLFN11 WNT3
